Paper: PMC9690911
Source: Rummagene, which extracts columns of genes from supplementary tables. Genes are given as human symbols even where the study used another organism, and not in the table's order.

Column: ijerph-19-14996.pdf-4-Code_1
Genes (14): BBS9, C12orf57, C2, C3, C4A, C5, C6, C7, C9, NUCLEOLIN, PLAC8, POLR3H, SUPT20H, TBL1XR1
